Gene lists read by software from the paper's tables and supplementary files (Rummagene). Names were converted to human gene symbols, whatever the organism studied; row order is not kept.

Genes (12): BBS9, C12orf57, C2, C3, C4A, C5, C6, C7, C9, PLAC8, SUPT20H, TBL1XR1
Column: 41997_2024_Article_890.nxml-Table_2-Statement_ID; 41997_2024_Article_890.nxml-Table_5-Proposed_statement; 41997_2024_890_MOESM1_ESM.docx-2-Proposed_Statement; 41997_2024_890_MOESM1_ESM.docx-3-Proposed_Statement

Paper: PMC11303361
